Source: Rummagene, which extracts columns of genes from supplementary tables. Genes are given as human symbols even where the study used another organism, and not in the table's order.

Genes (5): DHTKD1, FGF10, GATA1, RET, TBX21
Column: crt-2024-937.nxml-Table_2-Variable; crt-2024-937.nxml-Table_3-Model

Paper: PMC12263221
